Paper: PMC6102671
Gene lists read by software from the paper's tables and supplementary files (Rummagene). Names were converted to human gene symbols, whatever the organism studied; row order is not kept.

Column: mmr-18-03-3167.nxml--A_lncRNA
Caption: candidates (Fig. 4). Network objects that were associated with 16 candidate lncRNAs were listed **Table IV**  Network objects associated with 16 lncRNA candidatesAML1 RUNX1ANPBTG1Carbonic anhydrase IICTGF IGFBP7/8HIF1AIL-2R α chains IL2RAITGA4LynMucin 12NCX1OGFRp15P2X7SOCS2HOXD3
Genes (18): BTG1 CA2 CCN2 CDKN2B CERKL GAPDH HIF1A HOXD3 IL2RA ITGA4 LYN MUC12 NPPA OGFR P2RX7 RUNX1 SLC8A1 SOCS2

Column: mmr-18-03-3167.nxml--mRNA
Genes (16): BTG1 CA2 CCN2 CDKN2B HIF1A HOXD3 IL2RA ITGA4 LYN MUC12 NPPA OGFR P2RX7 RUNX1 SLC8A1 SOCS2

Column: mmr-18-03-3167.nxml--Network_object
Genes (10): BTG1 HIF1A HOXD3 ITGA4 MRPL28 NPPA OGFR P2RX7 SLC8A1 SOCS2
